Paper: PMC12936897
Source: Rummagene, which extracts columns of genes from supplementary tables. Genes are given as human symbols even where the study used another organism, and not in the table's order.

Column: ART-78-385-s002.xlsx-Supp_Table_3-Unnamed_3
Genes (928): FNDC5 EDEM1 CCSER1 MOCS1 ANKIB1 GPC6 SLC9A1 PSKH2 TTF2 NCKAP1L NPHP4 C1orf198 COL8A2 SOD3 ATP10D UGCG NT5E GRAMD2B ZEB2 OTUD7B C2CD2 KIAA1328 MRPL58 CHI3L2 CUBN SEMA6D FMO1 OGN ZNF143 PGAP4 INO80 SH3D19 EEF2K GPR155 MACROD2 TACC2 CCL26 TMEM144 EPHB1 ST3GAL1 DSTN SMYD4 ST3GAL3 ATP2B4 DHRS7B ITGA10 FAM180A RBMS2 DOCK9 CCN4 LCK AGPS CPT2 STAP1 ABL1 PLEKHG5 SEC24D CRB1 NDE1 ATL2 ABLIM1 TMEM135 ANKMY1 GALK2 GNAS ZFHX3 MS4A10 ATP5MC2 CARMIL1 INMT BBX MAP3K13 HK1 GNB1 ADCY7 VPS13B CD6 BCAP29 GJC1 PREX2 CLIC4 ANGPTL5 PPP1R16B TSPAN1 ATXN1 MOB3A TMEM100 RAF1 BDP1 ARID2 IL2RA AREL1 RAB1A GJA5 GCSAML KCNAB2 RHOB ITGB5 AFF3 IL6R CCDC146 ABR SPECC1 MYLK TCAIM ATP8A2 ASPN PER2 ANGPT2 FNDC3B PARP4 POLR2M CDADC1 TPRG1 MAPK4 MYO1E EBF1 HNRNPF FAM78A AOPEP FAM185A C1orf185 STK3 C11orf65 BPTF POLB FAM120A AFAP1 C1QTNF3 NMI PRKACB ANK2 SPSB1 PCED1B SEC63 NEIL2 AK4 TPX2 SAXO1 SLC20A2 ADAM19 NR3C1 ZNF577 HYCC1 CCNY KCNE4 TTC39B FREM3 RTN4 PRSS3 B2M LYL1 IRS1 FIRRM MARCHF7 TMEM273 PLCZ1 BATF TIPE2 SELENOW RASSF2 GTF2E2 ST8SIA6 ACVR1 SH3BP5 ELAPOR2 LEAP2 GNG7 TENM4 DOCK4 REXO2 SPATA22 ARHGAP12 PFN2 PML SOS1 PPARD BLM DNMBP DDR2 NIBAN1 RIPOR2 DAB2IP CCDC88B DEGS1 PTK2 RAPGEF2 MTMR3 PSMD12 VEZT ANXA3 ADGRV1 HPGD CIMIP6 SH3RF1 WDR59 ACKR3 PLCL2 DTX3 PPARGC1A NEK9 LRRC7 AKR1C3 RFX2 PARD3B ARMH3 PSMB9 TRAK1 STARD13 SRBD1 KTN1 HPR ADGRF5 SVEP1 ERG FILIP1L EPHA1 TMEM184B EIF4G3 USP19 NFE2L2 UACA IPO5 SLC4A7 NFIB LGALS3 EVI2A CFAP61 XRN1 TGFBR3 CAMK1D SLC40A1 PXN ST7 GSTCD MAPRE2 SLC39A14 GBP3 FBXW7 TRDMT1 GPRIN3 MEF2C SLIT3 JDP2 KCNT2 MALSU1 MUSTN1 ERCC1 DOK2 PBXIP1 ZNF474 TMEM156 TMC1 MAPKAP1 UPP1 RCAN1 ST3GAL2 PTPRR MRAP2 FHAD1 AQP3 CORO1C ZHX3 ABL2 SMG6 CSGALNACT1 SORBS2 FBN1 KBTBD8 PGS1 NPRL3 TPCN1 CHD9 MANEA PAM SPARCL1 KRT77 ZHX2 P3H2 ASB5 RNF121 PEAK1 ATXN10 FER1L5 ARHGEF37 SEPTIN7 ECPAS LSM2 LITAF RPTOR EIF3H COL1A2 THADA RUNX1 OSBPL9 MAP1LC3B2 LPIN1 DPYSL3 SAMD3 CLSPN SLC44A3 CLECL1 PDE7A CREBBP ICE1 BTBD10 PRMT8 ITSN1 RUFY3 AFF1 OAT ECM2 DIAPH3 CLASP1 SUN1 HTRA1 RCSD1 ZNF148 RIPK1 TBC1D4 CDC50B WBP1L ZNF366 VPS53 PDE5A SIRPG CTSK ITGBL1 CLINT1 KLF13 SGIP1 CACNB2 MAMDC2 RFX8 NCOR2 CDC14B ARHGAP15 UBE2L6 GAS7 VPS13D STK38L ZFPM2 SUDS3 DAG1 FAM178B MIOS FHL2 APBB1IP FYCO1 VWA8 MBP PDE4D ERC1 IPO9 MBNL2 SLCO3A1 DCDC1 PRSS23 NSMCE2 VWA3B WWP2 SLC39A13 VCL STX11 GPR18 KSR1 ZIC4 NT5C3A NEMP1 CAMK2G DCLRE1B RNF185 FAH ZNRF1 ENAH BTN3A2 CDRT4 TNK2 DPH6 ARHGEF3 TTC7A GRB10 ADCYAP1R1 RBFOX2 MAGI1 PGBD5 ESR1 NRP1 NTRK2 ZIC1 ANKRD46 FAM204A TAOK3 ANGPTL1 KCNK2 BICRAL PDE3A DGLUCY JAK1 KAT7 CRLF3 SSX2IP GBP4 LIMS2 SH2D7 RAD51B FYN RRBP1 PCMTD1 SIK3 ROR1 SMAD3 DENND2B GNRH2 RBM34 POPDC2 ATPAF2 MAST2 CD34 DOCK10 CYS1 CCDC69 APBB2 SYNE2 LNPEP UBE2E3 GGTA1 CYBC1 SKI NLN KIRREL1 ACSL3 ASAP1 CX3CL1 FARP1 ITPR1 ANK3 RTTN CDK2AP1 TMEM94 NFE2L1 HHAT TEAD1 MN1 RNLS SLC1A2 SNX10 LCORL PRICKLE2 GAB1 MGLL PDLIM5 NT5C2 FCHO1 SLC25A30 DCAF5 BABAM2 ZNF710 SDC2 AFG2A FBXO40 ABHD10 EYA2 SETMAR TOX RBPMS DCTN1 DCLK2 MPP7 FERMT2 SPTB FAM107B BASP1 SMAD1 TES SFI1 MOV10L1 MGAT5 KLF7 GIPC2 NLRP3 EFNB2 NADK2 EIF4E3 PDHX TSPAN8 GTF2B ADA2 STAM SELENBP1 IL16 NIN APBB1 DLEC1 IL1R1 COL14A1 ANKS1A KIF16B POLA2 SSR3 FBXW10 SDR42E1 STAMBP UST C1orf162 GRAMD1B CASP8 CD28 COLGALT2 CASP7 MTCL2 GRK5 HRH1 FAR2 IL11RA PGM1 TMEM229B TRIM66 SIPA1L1 ZC3HAV1 CFL2 CSRP1 CALD1 AGMO MAP4 RAPGEF4 RUNX3 EYS SPOP MLLT3 RNF220 PRRC2B TLE1 RBMS1 LIMD1 PRICKLE1 CCDC81 DTNBP1 SCYL3 NCK1 FLRT2 MECOM EPHX2 KLHL41 PRUNE2 LDLR ZMYND8 TRAPPC10 DDX24 MAST4 ZBTB7C SLC38A9 LTBP1 CILK1 CPNE3 JAG1 PRKCH NSD1 STAG1 COBLL1 RNF216 JARID2 TRAPPC3L KLF12 FRMD5 COMMD1 CSGALNACT2 AKAP6 UBXN11 COL8A1 PIAS1 CCNH YES1 INTS6 ANKRD6 CKMT2 VAV3 NFAT5 EVI2B PRELID2 VOPP1 PRELP TRPM3 UTRN ICOS CDC42SE2 SNX21 TMEM263 TCF4 RXRG TNFSF8 DSTYK ADD3 TLE4 EPB41L2 SCAF11 RGCC EYA4 ECRG4 PRKCB ISG20 AHDC1 TENM2 SRGAP3 DYNC1I1 ANKRD28 CFLAR DIO1 MED13L ABCG2 DDAH2 RDH5 SPTY2D1 THRB PSME3IP1 SCRN1 KDM4C SSBP3 TREX1 CD164 STARD3NL CYP27C1 SPMIP5 MAP3K7CL CAPZB LAMA4 TBL1XR1 NFIA RHBDD1 CEP85L C5orf22 SLX9 TRIM37 PHF12 CSRNP1 HABP4 PTP4A2 SERPINE2 ATXN2 TMEM182 PKM TACC1 CD74 GIMAP7 ASPH KLHL21 BMPR1A HMG20A TIAM2 CMSS1 APBA2 NUP42 PBX1 TCF7L2 CCM2 GINS3 PDLIM1 SDCBP2 PCYT1A STK24 ARPC5 CELF2 RCL1 CASP9 CDC45 ARHGAP42 ATP11B PPP2R5E ITCH ROCK2 SOCS5 FAAP20 TMEM108 ZBTB20 PPP2R5C RANBP9 NCOR1 COL6A3 ZNF217 PHKB BCAR3 CNDP2 TJP2 UVRAG PFDN1 CDYL FAP TCEANC2 GATD3 MAN1C1 PIK3R1 UXS1 OXCT1 ANKRD44 SLC14A2 SPRR1A NT5DC3 ANO6 FBXO47 ANKRD55 DYM MFSD6 ACTA2 EPN2 INSL6 PGM5 EIF3G DPP6 PHLDB1 ZNF652 SLAMF6 PALM2AKAP2 GARRE1 TSC22D1 TARBP1 DENND10 SLMAP HTR2A TNS1 CRNKL1 GPR65 DGKG PRRT1 LCP1 RAB11FIP5 STX8 KLKB1 VGLL4 TRANK1 C12orf75 LRRC8A NHSL1 C2CD5 IRAG2 TPD52L1 LATS1 ITIH5 ECT2 SAMD4A ELF1 TTLL8 ARHGAP1 BAK1 SMIM3 ZNF438 IFT43 CBX5 GDF5 FUT8 BCL2 POLR1A RASA2 FYB1 ZNRF3 CHRNA9 TULP3 A2ML1 MKRN2OS MTHFD1L GAD1 TMTC1 LPP HDC TAGAP ERI3 ADCY9 PPP2R3A EPB41L1 ATP6V0A4 BCO1 PAG1 WSB2 NDUFAF5 ARHGDIB MTUS1 RARB LRRC8C HERC3 KALRN GAB2 ARHGAP25 ABCA8 SNX25 OMD TK2 TMCC1 ELMO1 FRY PRKAR1A FRYL FILIP1 CAP2 CYTIP ZNF106 AKAP13 FHIT FGGY FEZ1 SEPHS1 NDST1 PIGL NAV3 POU6F2 PRORP STAT3 GUCY1A1 DDAH1 KLRD1 LRMDA ARHGEF7 MOB2 PXYLP1 CYFIP1 ANXA2 UQCC1 AHRR MGAT1 PI4KB GSN TESPA1 PRKAG2 IL12RB2 TRIO MRTFB MARCHF3 RARA REV3L SERPING1 ARHGEF10 RAPGEF5 CELF1 PLK2 SIL1 RERE PPM1L SPATS2L NOTCH2 FBXO32 P4HA1 EFR3B LYRM1 EMCN ZDHHC7 TRAFD1 CREBL2 RMI2 IFRD1 PPP3CA SORCS2 PDE8A CTNND2 KANSL1 XPO6 LRRFIP2 KLB RAPGEF1 ADAMTS12 PIEZO2 TNRC6C DSE SMYD3 MYO1G RUSC2 TCF20 AIM2 FOXO3 IQSEC1 MTMR11 CYTH1 EFR3A ARHGAP24 DLG1 MOB1B MYH11 USP35 SLC43A3 KIF1B PLXDC2 PPP6R3 ROBO1 MRTFA RAD21 SPECC1L CBFA2T2 JMJD1C CTPS1 PPP2R1B NCALD PDZRN3 ATOSA PLOD2 SSH1 ANXA2R CDIN1 FOXP2 UBA2 HPCAL1 ARHGAP26 IL33 ERMN PLEKHG1 E2F6 DACT1 PTAFR BCL9 PTPRJ ZMYM4 ABI3BP SLC4A4 APOL1 PPP1R12B FOXP1 AHCYL2 OTULIN DIXDC1 C12orf60 USP54 HIVEP2 SLC38A1 ATP6V0A1 ST6GAL1 PKIG DGKZ RSPRY1 COL3A1 RALB CLEC16A METTL8
